Gene lists read by software from the paper's tables and supplementary files (Rummagene). Names were converted to human gene symbols, whatever the organism studied; row order is not kept.

Genes (14): PDCD6, RPS17, RPS12, ARPC4-TTLL3, SPN, RAB7A, H3C1, ANP32B, TUFM, TLN1, SNU13, CAPZA1, CSE1L, ACIN1
Column: JCMM-23-3021-s001.docx-3-Gene_name
Caption: selection. This method was adapted from Grinstein et al9 and details are presented in **Supplementary information**  Click here for additional data file

Paper: PMC6433713
